Paper: PMC12748892 (part 1 of 2)
Gene lists read by software from the paper's tables and supplementary files (Rummagene). Names were converted to human gene symbols, whatever the organism studied; row order is not kept.

Column: 41467_2025_66755_MOESM1_ESM.pdf-7-Outcome
Genes (17): CD1C, DAG1, SCRN1, DKK1, EBAG9, FLT3LG, ANXA3, BDNF, LCN2, DDAH1, CYB5R2, PER3, CD209, EDAR, CLEC4C, CA1, EGFL7

Column: 41467_2025_66755_MOESM1_ESM.pdf-8-CEACAM8
Genes (23): BDNF, TCL1A, CLEC4C, ANXA3, CA1, DAG1, CXCL11, TJAP1, CXCL9, DAB2, EBAG9, RAB11FIP3, MANF, JPT2, HBEGF, TYMP, C9orf40, IGF1R, PRG3, LAG3, SEPTIN8, EVI5, PRSS27

Column: 41467_2025_66755_MOESM1_ESM.pdf-9-RILPL2
Genes (19): APP, DNAJC6, PRG3, KLRB1, SERPINH1, CCL22, CLEC4M, KLK4, NIT1, MAX, TYMP, PER3, CETN3, SUOX, AKT2, OPLAH, AK1, ENO2, MAP2K6

Column: 41467_2025_66755_MOESM1_ESM.pdf-10-FLT3
Genes (22): COL4A1, QPCT, TMEM106A, TMED8, KIR2DL2, NCR1, DNAJB2, AXL, LCN2, BACC1, PMVK, CES2, CCN4, CPXM1, SPINK2, ROBO1, SCRN1, CFP, TPK1, CXCL11, LAG3, BCR

Column: 41467_2025_66755_MOESM1_ESM.pdf-11-STXBP1
Genes (23): DNM3, IL4R, CRISP3, EDAR, SPARC, CASP3, SERPINH1, KIR2DL3, CD84, DAB2, DNM1, SDC4, ICAM5, MUC2, LAT2, GRN, SMTN, CD160, HEXIM1, AKT2, TNFSF10, LGALS8, ALDH1A1

Column: 41467_2025_66755_MOESM1_ESM.pdf-12-CHAD
Genes (19): SDC4, SCPEP1, S100A13, BCAT2, DSC2, SIGLEC6, GAL, IL18BP, SPINT2, CES2, SDK2, PFKFB2, MTSS2, CD207, GCNT1, MMP1, PKLR, CMC1, ANXA2

Column: 41467_2025_66755_MOESM1_ESM.pdf-13-WFIKKN1
Genes (23): RNASE6, TNFSF14, GRN, TNFSF13B, VSIG4, PROK1, RILPL2, CHAD, CXCL1, IL15, SNX9, GP1BA, ICAM5, BMP6, PER3, IL10, TIMD4, CFP, SCP2, IL4R, SLITRK2, DNM3, TNFRSF9

Column: 41467_2025_66755_MOESM1_ESM.pdf-14-RSPO1
Genes (23): COL5A1, TNFSF13B, TNFRSF4, TJAP1, PPP2R5A, GP5, GSR, PAPPA, F11R, DNAJB2, ARHGEF1, GP6, TNFRSF8, C9orf40, PCBD1, ACYP1, PRG2, KIR2DL2, PDGFRB, PLCB2, WASHC3, CCL13, DOK1

Column: 41467_2025_66755_MOESM1_ESM.pdf-15-PPP1R2
Genes (22): TPSAB1, MITD1, ZBTB16, FLT4, LYN, MRPL46, ANGPT2, LAMP3, SERPING1, KIR3DL1, RETN, ESYT2, FGD3, PTPN1, OXCT1, ANXA3, GHRL, ARHGEF1, SRPK2, SNRPB2, PAGR1, PDGFA

Column: 41467_2025_66755_MOESM1_ESM.pdf-16-PLCB2
Genes (23): AKAP12, IL18BP, HMBS, MMP10, BCAT2, GRSF1, FKBP1B, SLITRK2, PMVK, DNM1, LYN, PGLYRP1, CCL17, CCL22, CCL24, MANF, ITGA5, SMS, PHLDB1, ELOA, MGLL, TPK1, MRC1

Column: 41467_2025_66755_MOESM1_ESM.pdf-17-HCLS1
Genes (23): S100A12, SORBS1, GALNT3, VSIG4, STXBP1, COL4A1, PLXNA4, FYB1, LIFR, KLK13, NCR1, IL12B, EDA2R, RAB10, MTHFD2, PTPRB, C1QA, CHRDL1, PAXX, EPHA1, FCGR3B, MAMDC2, ACAA1

Column: 41467_2025_66755_MOESM1_ESM.pdf-18-UBE2L6
Genes (23): ALDH1A1, RNASE3, S100A12, CD86, ADAM9, UNG, CD209, RNASE6, ZNF174, FAM3D, NFU1, GADD45GIP1, IL18BP, KLK4, EPPK1, VASN, CXCL5, CPE, CA3, SIGLEC6, TIMP1, OTUD7B, LDLRAP1

Column: 41467_2025_66755_MOESM1_ESM.pdf-19-APP
Genes (23): PCARE, GMFG, CD36, MAP2K6, SH3GLB2, SPP1, CXCL6, FLRT2, HEXIM1, IGF1R, SRC, PLXNB3, SERPINA6, MMP8, FHIT, ELOA, SORBS1, KIR2DL3, MANSC1, TTF2, GALNT3, SERPINB8, CCL5

Column: 41467_2025_66755_MOESM1_ESM.pdf-20-CTRC
Genes (8): AXL, ENPP6, GIP, MTDH, HMBS, BRK1, TMED4, KIT

Column: 41467_2025_66755_MOESM1_ESM.pdf-21-Exposure
Genes (17): LCN2, SCRN1, PRG3, CEACAM8, CA1, CD209, EGFL7, CLEC4C, CD1C, HBEGF, DKK1, BDNF, EDAR, PER3, CYB5R2, DDAH1, ANXA3

Column: 41467_2025_66755_MOESM1_ESM.pdf-22-ANXA3
Genes (21): SEPTIN8, PRG3, CXCL9, PRSS27, MANF, NIT1, APP, PER3, CETN3, RAB11FIP3, TYMP, CLEC4C, CXCL11, TJAP1, IGF1R, JPT2, EVI5, TCL1A, BDNF, LAG3, RILPL2

Column: 41467_2025_66755_MOESM1_ESM.pdf-23-KLRB1
Genes (21): OPLAH, SPINK2, KLK4, SERPINH1, AXL, LAG3, ROBO1, CES2, ENO2, LCN2, FLT3, CCL22, TMEM106A, COL4A1, DNAJC6, SUOX, CPXM1, CLEC4M, NCR1, BACC1, KIR2DL2

Column: 41467_2025_66755_MOESM1_ESM.pdf-24-SCRN1
Genes (23): CCN4, ALDH1A1, QPCT, KIR2DL3, BCR, TMED8, GRN, HEXIM1, CRISP3, CXCL11, BACC1, EDAR, TPK1, ICAM5, SDC4, PMVK, LAT2, SPARC, DNM1, LGALS8, CASP3, CD84, SERPINH1

Column: 41467_2025_66755_MOESM1_ESM.pdf-25-IL4R
Genes (19): MMP1, SPINT2, CD160, PKLR, GAL, DSC2, SIGLEC6, CMC1, MUC2, MTSS2, PFKFB2, SCPEP1, CHAD, CD207, S100A13, GCNT1, CES2, IL18BP, TNFSF10

Column: 41467_2025_66755_MOESM1_ESM.pdf-26-ANXA2
Genes (23): GRN, TNFSF13B, TNFSF14, SDC4, WFIKKN1, TIMD4, SNX9, BMP6, SDK2, PER3, RNASE6, CHAD, GP1BA, CXCL1, ICAM5, TNFRSF9, PROK1, IL10, CCL13, RILPL2, RSPO1, IL4R, IL15

Column: 41467_2025_66755_MOESM1_ESM.pdf-27-COL5A1
Genes (22): KIR2DL2, ACYP1, PRG2, ZBTB16, PPP2R5A, SERPING1, RETN, MITD1, GP5, PLCB2, ANXA3, PAPPA, LAMP3, GP6, TNFSF13B, PDGFRB, TNFRSF8, FLT4, GSR, TJAP1, TNFRSF4, PCBD1

Column: 41467_2025_66755_MOESM1_ESM.pdf-28-PDGFA
Genes (23): MMP10, OXCT1, HMBS, CCL24, PLCB2, CCL22, MRC1, ESYT2, ELOA, MGLL, GHRL, PGLYRP1, PMVK, TPK1, ANGPT2, CCL17, FKBP1B, DNM1, KIR3DL1, MANF, IL18BP, TPSAB1, AKAP12

Column: 41467_2025_66755_MOESM1_ESM.pdf-29-HCLS1
Genes (23): LDLRAP1, SORBS1, ALDH1A1, MAMDC2, IL12B, VASN, IL18BP, COL4A1, PLXNA4, PTPRB, NCR1, FCGR3B, C1QA, S100A12, UBE2L6, MTHFD2, PAXX, KLK13, EPHA1, ACAA1, CD209, GALNT3, LIFR

Column: 41467_2025_66755_MOESM1_ESM.pdf-30-KLK4
Genes (23): ADAM9, APP, CCL5, CA3, EPPK1, S100A12, ELOA, CPE, FLRT2, FHIT, SORBS1, GALNT3, CXCL5, CD36, GMFG, FAM3D, NFU1, RNASE6, RNASE3, SIGLEC6, SERPINB8, CD86, IGF1R

Column: 41467_2025_66755_MOESM1_ESM.pdf-31-CXCL6
Genes (14): ENPP6, GIP, SERPINA6, KIT, MANSC1, CTRC, KIR2DL3, MMP8, AXL, HEXIM1, TTF2, SPP1, SH3GLB2, HMBS

Column: 41467_2025_66755_MOESM4_ESM.xlsx-SD1-Soma_Multi_10_Groups-Unnamed_4; 41467_2025_66755_MOESM4_ESM.xlsx-SD2-Soma_Multi_5_Groups-Unnamed_4; 41467_2025_66755_MOESM4_ESM.xlsx-SD7-Soma_Multi_5_Groups-Male-Unnamed_4; 41467_2025_66755_MOESM4_ESM.xlsx-SD8-Soma_Multi_5_Groups-Female-Unnamed_4; 41467_2025_66755_MOESM4_ESM.xlsx-SD13_-_Multi_5_Groups_-_White-Unnamed_4; and 7 more
Genes (1078): A2M, CAMK1, LEP, CDH15, SLAMF7, IMPDH2, IL18RAP, WFIKKN2, FCAR, CCL25, DAPK2, SIGLEC7, B2M, IL1R2, LILRB2, NTF3, APOE, CD226, RPS7, TNNT2, FCGR1A, GAS1, APP, GZMA, KIT, TBP, CFC1, HS6ST1, TNFRSF6B, CNDP1, AIMP1, IL36R, HTRA2, TNFRSF13B, IL11, WFIKKN1, STAB2, CTSD, DBNL, PGAM1, PDE5A, IL27RA, MAP2K1, GDF9, ITIH4, SIGLEC1, CX3CL1, NGF, S100A4, ANXA6, MMP16, TGM3, MAPT, TOP1, ISG15, TAGLN2, EIF4EBP2, PGM1, MAPK3, BCL6, RNASEH1, SMPDL3A, SPOCK2, CD200, PDGFB, GPC5, LGALS8, STAT6, CCL17, NRXN1, STAT1, IL19, ALDOA, CDNF, SEZ6L2, CAMK1D, PROK1, CD5L, CCL27, CRK, MMP1, CKB, MST1, CCL2, MAPK8, LRP8, IFNAR1, LRRK2, ANP32B, USP25, FGF1, CDH3, SERPINF1, TIMP1, CDC37, SCARB2, NTN1, DSC2, ADGRE2, ULBP1, BMP1, LGALS3, DHH, SSRP1, HSD17B10, IDUA, PLA2G1B, GFRA1, RPS27A, IL2RA, PSMA2, MDK, KLK12, ROBO3, RGMA, CST3, NRCAM, NANOG, CXCL1, PDE9A, FSTL3, AMN, MICB, NAPA, LIFR, CYP3A4, XPNPEP1, PDE4D, LSAMP, LRIG3, JAM2, BID, KIR3DL2, GSTA3, CCN4, HNRNPA2B1, SPHK2, SYNCRIP, IL3, HAMP, FYN, TGFBI, CSK, PLA2G10, NAAA, SERPINC1, DYNLRB1, CRISP3, CD274, KIR3DS1, SLC25A18, BTC, FGF7, HSPD1, HDAC8, PRKACA, CRELD1, APCS, GFAP, TF, TNFRSF10A, FGF18, NMT1, WNT7A, PLXNB2, EGFR, DDX19B, PLA2G2E, AREG, PDXK, ENO2, H2BC21, ING1, KLRF1, NOTCH2, FGF4, OLFM4, IL23R, PLAUR, RAC1, SHC1, JAG1, CXCL13, YWHAZ, GAPDH, MBL2, EREG, CADM3, CTSH, CLEC7A, GRK2, IGF1, MAPK12, PTGS2, CD48, KLK5, CA1, SERPING1, FLRT2, FAP, IL17RD, H2AC25, CD38, ANGPT4, TNFRSF1B, IL1RAPL2, IL17A, CAMK2D, MSTN, HIF1A, DCTN2, LGMN, KRT18, PECAM1, RPS3, AGER, CHST6, MMP2, PRSS22, DIABLO, CTSF, SERPINA5, CTSS, GRP, THBS4, STK17B, IL6, PTPN11, TNFRSF10B, MMP17, LMNB1, PDK1, S100A6, DDR1, CNTN5, IFNA2, SPINT2, SORCS2, PRSS2, ANGPT1, PPIE, CCL26, BIRC5, FLT3, SST, COLEC11, CCN2, SERPINA3, PRLR, LBP, FTCD, F11, SOST, THBS1, SIRPA, NRXN3, PDE3A, FASLG, PRDX6, TGFB1, ULBP3, AKT2, CCL21, MAPKAPK2, THPO, FCGR2A, H3C1, MUC1, PTPN6, PLG, ERAP1, P4HB, CNTN1, ADAMTS15, MRC2, MYC, IFNL2, JAM3, ZAP70, KLK6, TNF, PIM1, CA13, C9, PF4, BDNF, ENPP7, EPHB6, ARSA, TNFRSF13C, IL1A, CXCL9, TFF2, ICOSLG, H2AZ1, AKR1A1, FSTL1, RNF43, CCL19, NCAM1, CNTF, LDLR, CCL23, IL2RG, PPIA, SECTM1, METAP2, SET, HEMK2, NTF4, ZNRF3, CD200R1, C1QBP, UBB, TPO, ENTPD5, IL6ST, TIMP2, NID1, MAP2K3, CCL3L1, PGLYRP1, REN, CLEC4M, ADAMTS4, TK1, F2, CCL20, MEPE, CCL14, EFNB2, PGD, RASA1, IL22, TNNI2, COL8A1, HSP90AB1, LTA4H, HMGN1, ACAN, ENG, PTPN1, HK2, GFRA2, TNFSF18, WNK3, DSC3, PLA2G2A, CTSC, PAK6, ADGRG5, FGR, SH2D1A, YWHAB, IL37, ERBB4, CNTN4, ADAM12, CA6, SEMA6B, CSNK2A1, CHIT1, CCL3, NAMPT, LPO, TPSB2, AFP, FCN2, ANGPTL4, IFNGR1, SCGB2A1, S100A12, EPHA5, CCL7, NOTCH1, CLU, CCL5, PLAT, TEK, MAPKAPK5, INS, EFNA5, SHBG, IL20, CST2, IFNA10, EGF, KIF23, LCK, CCL22, HP, FGF6, GH1, PTHLH, SIGLEC6, TNFRSF19, TPI1, SFN, CFP, BCAR3, POMC, BGN, GZMB, IFNA7, SKP1, APOL1, FGF8, RB1, ANXA5, ETHE1, ANK2, PTK6, CD244, VTN, IGFBP1, FGFR1, JAML, SELL, SHH, HAVCR2, SEMA5A, SNAP25, NCR2, CXCL16, CADM1, AIP, GP1BA, BIRC3, PGK1, LYN, CLC, SNCA, PDGFRA, LRP1, KPNB1, TPT1, MATK, EFNB3, IL13, PAFAH1B2, MPO, THBS2, CNTN2, ACVR1B, FGF10, NRG1, FN1, CCL13, MSLN, C1R, RPS6KA3, SERPINA10, MMP10, OAS1, MBD4, TNFSF9, NME2, CYCS, CLIC1, NAGK, NTRK3, SEMA3E, RSPO4, KPNA2, ABL2, IFNGR2, GHR, SPOCK1, ATP5F1B, EPHA10, BCL2A1, LYPD3, CCL24, RPS3A, FETUB, CDON, HAAO, SNRPF, HMOX2, SPARC, DNAJB1, BMX, EIF5, PRL, ACP1, AMIGO2, SLAMF6, RGMB, PKM, ENTPD1, KLK4, FGF2, JUN, ADAMTS1, TNFSF14, BCAN, ARTN, BMP10, IL9, AKR7A2, EPHA3, MST1R, FCGR2B, LTA, GNLY, TGFB2, CHI3L1, FAM3D, SPINT1, KDR, CD86, IL12RB1, RAD51, CLEC11A, BCAM, ALCAM, IFNB1, NSFL1C, PA2G4, TYMS, SIGLEC9, YWHAQ, DCN, AURKA, GRN, ACP5, YWHAE, CD83, CFB, IL10RA, PAPPA, FABP1, FCRL3, ESD, EFNB1, NEGR1, VEGFA, LGALS7, ADAM9, HGFAC, RSPO3, MMP8, GDF5, TNFSF8, KYNU, DPT, MICA, CCNB1, CCL11, CD163, XCL1, KLK8, CD207, FGFR4, GPC2, EPHA1, PDIA3, PPID, PTEN, IFNL1, HK1, FCN3, ICAM1, IL33R, MMP9, KIRREL3, IL7, BGLAP, UBE2I, MMEL1, ADSL, EFEMP1, HSPA8, CDC42BPB, IL17D, IL22RA2, GDNF, CSF1, GHRL, AHSG, SRC, EIF4H, AGT, IL25, TNFRSF12A, ANGPT2, IL1R1, IL17RA, C5, NOTCH3, IL22RA1, SGTA, LEPR, ACY1, GNS, TACSTD2, LY9, MAPKAPK3, CASP2, CA3, METAP1, PSME3, C7, BMP6, SPTAN1, LGALS4, INSR, ENTPD3, TGFB3, CTSG, LILRB1, AFM, CTF1, IGFBP2, NTN4, EPS15L1, FLRT3, VAV1, NLGN4X, IL36B, TLR4, PDCD1LG2, PRKCG, PIAS4, F5, CLEC1B, SPHK1, CD93, VTA1, IL1B, CAMK2A, CXCL11, PIANP, MMP14, LDHB, IGF1R, SPP1, FGF5, SIRT2, LMAN2, GCG, CAMK2B, SERPINE1, PGF, OSM, CD27, TNFRSF1A, PON1, TYK2, FGF17, NME1, RBM39, CD209, NPPA, PSME1, TPM2, TNFRSF8, GZMH, CCL18, SERPINF2, MFGE8, IL17B, EDA2R, TFPI, HJV, PPIF, PTN, PDE11A, CST1, MMP7, CAT, COL23A1, DCTPP1, FABP5, PTK2, UCHL1, RTN4R, CRIPTO, CTSA, FGF20, FGFR3, CFH, UFC1, EPHA2, TNFSF15, F3, CRYZL1, MRC1, RARRES2, LTBR, NUDCD3, TSLP, CKAP2, GPC3, CXCL12, PIK3CG, CTSZ, HPGD, VSIR, HDGFL2, CSRP3, COLEC12, HRG, PTH, GSTP1, LGALS9, HSPA1A, FOLH1, DSCAM, PIGR, NTRK2, ADAMTS13, EIF4G2, F9, HMGB1, PDGFA, DNAJC19, KLK11, IMPDH1, IL20RA, SOD1, LUM, BOC, GDF2, RAN, TMPRSS15, F7, ATP5PO, CA2, PPBP, CD59, VEGFC, ASGR1, ULBP2, EEF1B2, STAT3, ARID3A, HHLA2, PEX5, BSG, PPIB, EPO, LCMT1, TNFSF12, CD40LG, VCAM1, UFM1, TNFRSF10D, IL1RN, H1-2, PDXP, CXCL5, NRG4, GDF15, EFNA3, STK16, TYRO3, NACA, SMOC1, FABP3, VWF, CBX5, MMP3, TNC, IL5, CAPG, CXCL8, SERPIND1, TNFSF4, SERPINA7, LTBP4, CPNE1, CDH5, CD70, CHST15, CXCL10, PLA2G5, IL2, ARG1, FUT5, IL16, LYZ, ANXA1, MPL, LRPAP1, TFF1, PDE1A, KIR2DL4, SMAD3, IGFBP3, PRKCZ, REG4, CD36, BMP7, ISLR2, PDE7A, CDH2, PRKCA, MAP2K4, AGRP, SELE, C6, SELP, XRCC6, CTLA4, CD63, CD33, APOA1, STC1, MET, CST5, HSPB1, SCT, FGFR2, APOD, POSTN, CDKN1B, CPE, CAST, STUB1, NXPH1, STIP1, KREMEN2, EPB41, CRP, ERBB3, DSG1, SPARCL1, LRRTM3, CHEK1, DLL1, GFRA3, IL13RA1, KEAP1, TNFRSF21, IL10, CCL16, NR1D1, VIP, NCR3, AK1, CXCL6, ARPP19, IL34, CSF2, LGALS2, AMH, IBSP, SPON1, IL7R, IL4, TNNI3, DUSP3, PDE2A, FCGR3B, TPM1, SNX4, HSD17B1, CHRDL1, PES1, PPA1, MFRP, COMMD7, SERPINA1, DKK3, IL4R, PLXNC1, KLK3, S100A9, PROC, PFDN5, IGFBP7, PROS1, PRKCB, EFNA2, REG1A, NRP1, IL12RB2, FCER2, TPSG1, CST7, PAK5, BPI, CCL4L1, LYVE1, MMP12, MB, LCN2, TBK1, GPC6, ANXA2, ICAM3, CD47, ADM, CD55, CASP3, ECM1, MAP2K2, MSN, PTPN2, PLK1, CALR, PLAU, PRDX1, PRDX5, SEMA3A, GDI2, IL10RB, EIF5A, SLPI, PSPN, FGG, GRB2, APOB, HAPLN1, IL17RC, CA7, AIF1, TIE1, CMA1, PYY, PRKCQ, PCSK9, OMD, SERPINA4, GOT1, HCK, TNFRSF14, UBE2G2, ADAMTS5, MAPK14, LCORL, LAYN, ICAM5, LTF, CD109, CD300C, TGFBR3, ENO1, HGF, CSF3, TGFBR2, FER, SFRP1, FAM107A, DDC, IDE, SCARF1, FAS, IGFBP4, BAD, IL18BP, POR, CHGA, C2, TNFRSF4, MMP13, RET, ERBB2, BCL2, EHMT2, PCSK7, LY86, DYNLL1, CTSV, IDS, IL36A, COL18A1, CCL1, DKK1, ADCYAP1, MATN2, FGF16, L1CAM, DYRK3, EFNA4, PAK3, SLITRK5, SOD2, BST1, TNFRSF18, SMAD2, GCKR, MAPK13, CFL1, PDGFRB, CPB2, MYBPC1, HIBADH, BCL2L1, NCK1, PSMA6, BCL2L2, MAPK1, PPY, COTL1, TKT, CD4, CFD, JAG2, UBE2N, CCDC80, RSPO2, AGR2, NTRK1, NBL1, CSF3R, TNFAIP6, SERPINA6, ASAH2, TNFRSF17, MIA, PLA2G7, FST, UNC5C, ADIPOQ, ESM1, UBE2L3, TNFSF13B, ACE2, SBDS, GSN, CCN6, IL15RA, PRSS1, GPI, UBC, PI3, KLK7, DKK4, CASP10, ABL1, KLKB1, ANG, CD177, GRAP2, EDAR, MASP1, DLL4, HINT1, TFF3, F10, FGF23, FLRT1, RETN, ROBO2, GP6, AURKB, CFI, FAM3B, TLR2, PRKCI, BMPR2, LGALS3BP, PEBP1, RXFP1, FGF12, CCL28, HMGCR, ICAM2, EIF4A3, IL24, VEGFD, CA9, PSMA1, FUT3, MDH1, TIMP3, ARSB, EDA, YES1, CNDP2, PDPK1, NPPB, PLCG1, C3, MAPK11, PSMD7

Column: 41467_2025_66755_MOESM4_ESM.xlsx-SD4-WBC_Platelet_ARIC-Unnamed_4
Genes (1082): CD5L, PLAU, IGF1R, MMP13, WNK3, BCAM, H2AZ1, CD59, THBS1, CD4, RPS3, DBNL, GPI, C5, MMP8, IFNB1, VWF, PSMA2, THBS2, IL15RA, MST1R, AURKA, PON1, MAP2K4, MMP17, PAFAH1B2, PPIF, CSRP3, STAT1, PRDX5, MAPKAPK3, SBDS, ACY1, LCN2, ADGRE2, EPS15L1, FLRT1, ASGR1, RBM39, DHH, PLA2G2A, GAPDH, FER, JAG1, CD109, MASP1, DAPK2, S100A9, CD86, DCTPP1, H1-2, IL36R, CADM1, BGN, PROS1, COMMD7, KLK4, LILRB2, GDNF, LCK, HS6ST1, SPOCK2, CA2, MAPK13, ACE2, PDE5A, WNT7A, ICAM3, IL1RAPL2, AFM, YWHAB, IL19, NRCAM, TFF2, C2, LDLR, BIRC5, CASP2, IL2RA, TGFBR3, CD33, IL18BP, OSM, ADAMTS13, CNDP1, CHGA, FGFR4, PDE2A, MIA, HDGFL2, FGFR2, LRP1, IFNA10, IL33R, GDF9, BSG, PRL, REG4, A2M, TNFSF9, H2AC25, RASA1, HSP90AA1, UBE2G2, KIR3DS1, ARG1, BST1, DDR1, F5, SERPINF2, CRYZL1, BMX, AIP, TACSTD2, EFNA3, BOC, AKR7A2, PRDX1, ACVR1B, TEK, NUDCD3, IL17RD, CXCL12, L1CAM, HAVCR2, FGFR3, LILRB1, HTRA2, DPT, PSPN, CCL2, KIT, TNFRSF10A, MAP2K1, FAP, IFNGR1, F3, MET, HSP90AB1, FABP1, EPHA1, PRSS2, PTK2, KREMEN2, VTA1, ANG, SPON1, SELP, KLK11, HINT1, AIF1, CHIT1, GSN, CD70, TNFSF14, GHRL, FGF8, IL2RG, EDA2R, KRT18, EIF5, LRRTM3, GDF15, PRDX6, CCL4L1, IGFBP1, EDAR, UFM1, FGF1, CD244, STAT3, PPIA, IL36A, CSF1, F7, IDS, IL12RB1, HJV, AGR2, ADGRG5, FST, EPB41, SPP1, RSPO3, LGMN, ARPP19, SPHK1, STAB2, ABL2, SNRPF, CMA1, MB, IL37, NCK1, TNFRSF18, CSK, CD27, DLL4, CSF3, ADAMTS15, FLRT3, ULBP1, HSD17B1, TGM3, MRC1, CTSC, NOTCH1, ETHE1, MAPKAPK2, SIGLEC9, IMPDH2, SELE, GZMA, CA3, FGR, PRKCZ, C6, PDE3A, BMP10, RGMA, F10, UBE2L3, GCKR, H3C1, EHMT2, FGF5, PIGR, FGFR1, NTRK3, SPHK2, HGFAC, TPSG1, MAPK12, PSMA6, PDXP, BCL2A1, EPHA10, HK2, PLA2G10, TSLP, LRP8, SKP1, IL4, AKT3, SHBG, KLK5, SERPINA4, CCL23, SRC, SEMA6B, MMP7, PGAM1, CRISP3, PPIE, FGF4, HAMP, CCL13, AGRP, CCL3L1, IL10RB, RAN, P4HB, TNFSF15, GZMB, EPHB6, SGTA, NOTCH3, HSPD1, CA9, IFNGR2, SET, EIF5A, MAPK8, PLAUR, UBE2I, SPARC, ANGPT1, IL4R, NTF3, CDH5, NME2, CCL20, FABP5, CD207, CA6, ASAH2, BCL2, F9, PTEN, HK1, PLAT, SORCS2, RB1, GRP, CAMK2B, EFNB2, NCR3, FUT5, PRKCI, CSF3R, TNF, CFI, AKR1A1, S100A12, CST3, TKT, TLR2, PDGFB, TNFRSF13B, MICA, TNFRSF10B, XCL1, CHST15, TIMP1, TNFSF12, HEMK2, IL10RA, IMPDH1, PRKCB, SPARCL1, TNFRSF19, GHR, MYBPC1, LYZ, WFIKKN1, VEGFA, IL18RAP, CALR, PPA1, CNDP2, CCL25, METAP2, LGALS9, MAPT, CCL19, CAST, CTF1, CCL21, FAM3D, BTC, GP6, TFF1, HIBADH, PF4, CCL14, LY86, COLEC11, MMP16, LPO, ANXA5, SMAD2, COLEC12, PLXNC1, IL20, SHH, CDH2, UBC, ANXA1, EFNB1, SCT, PDGFRB, SEZ6L2, TNFSF8, SFN, CTLA4, IDUA, KLRF1, TBK1, FCRL3, OAS1, SHC1, APOB, MFRP, IGFBP2, VEGFC, KLK3, DKK4, FGF10, GRK2, NGF, FN1, GDI2, LIFR, CAMK1D, CCL26, IL22, EREG, MMP1, TNFRSF21, FGF7, GPC6, SERPINA1, COL23A1, CCL17, BGLAP, RARRES2, FGF20, PDE1A, RNASEH1, CTSZ, PES1, FCGR2A, HSPA8, IL6, CD200R1, PDE7A, CCDC80, TPM1, CPNE1, IL22RA1, APOD, KEAP1, CXCL16, EFEMP1, OMD, AHSG, THPO, TGFB2, MMP12, IL1R2, MAPKAPK5, STAT6, CYP3A4, IL17D, DCN, PAK6, BMP7, APOE, MSN, CPE, PTPN2, ENTPD1, IL25, TFPI, BCAN, DSCAM, CXCL10, ALCAM, MMP2, TNFSF4, ENG, DKK3, TNNT2, ENTPD3, ESD, DLL1, KLK12, PCSK9, FCN2, NMT1, PSMA1, PDXK, GH1, XRCC6, FSTL1, PTGS2, CDNF, PRSS22, LDHB, KPNB1, TNNI2, PDGFRA, PGLYRP1, YWHAG, DSG1, CCN4, LCORL, CHRDL1, ADAMTS4, NRG4, KDR, KIR2DL4, PROC, CRK, SMOC1, NAGK, CFL1, SLAMF7, CHI3L1, PDGFA, EIF4H, NME1, MSLN, MATN2, CBX5, EGFR, ISG15, STUB1, STK16, DKK1, TNFRSF1A, GRAP2, REN, NRP1, DNAJB1, GSK3A, NTRK2, NAAA, PPID, LYN, ERAP1, CCL27, IDE, FLRT2, CDH3, PA2G4, IL7R, NTN4, EFNA5, CD48, TYRO3, AURKB, RNF43, LGALS7, CNTN4, CYCS, CD47, FAM107A, PIM1, APOL1, POSTN, GRN, RET, GFRA2, PIK3CG, C3, FGF2, PLK1, GFRA3, SCARF1, LRRK2, SEMA3E, PECAM1, ARTN, CD177, F11, CXCL13, MATK, NCR2, CHEK1, PROK1, METAP1, CLIC1, NACA, ZNRF3, CPB2, REG1A, GSTA3, CCL7, NEGR1, LGALS3, HSPB1, LGALS8, SOD1, PLA2G7, PGF, CST7, OLFM4, LTBR, EPHA2, COTL1, PTHLH, MDH1, EIF4EBP2, MMP3, TGFBI, BCAR3, HMGB1, GCG, NSFL1C, EPO, LY9, HCK, CD63, CFD, ICAM5, CLEC4M, DNAJC19, GPC3, PAPPA, PRKCA, KPNA2, SIGLEC1, RPS6KA3, ACAN, AREG, INS, IFNL2, TNC, NAMPT, FGF23, NAPA, TPO, CCNB1, ERBB3, EIF4G2, FSTL3, CCL16, NOTCH2, CAMK1, ANK2, BCL2L1, IBSP, DYNLRB1, JAG2, MSTN, IL36B, SLITRK5, IL23R, MBL2, EFNA4, ICAM1, FOLH1, FABP3, EEF1B2, ADAM9, IGFBP7, SOST, CHST6, FTCD, H2BC21, PRSS1, IL13, TIMP3, LTBP4, RAC1, PI3, PIAS4, MUC1, AMH, BPI, CXCL1, CASP10, IL2, ENO2, ANGPTL4, CCL24, CLC, NTRK1, PDE9A, ANP32B, ADAMTS1, CDC37, TK1, RXFP1, C7, IL17RC, CXCL8, CKB, AGT, ATP5F1B, CAPG, ERBB4, ADSL, SMAD3, PDPK1, SOD2, CD93, FUT3, GNS, PSME3, LEP, BCL2L2, CD274, CD163, FGF18, TLR4, DCTN2, PTK6, TPSB2, IL1RN, ARID3A, PYY, RAD51, TF, VAV1, C1QBP, LYPD3, TNFRSF14, SIGLEC7, EFNB3, FGF16, IFNAR1, PRKCG, CCL11, CST5, NTN1, SIGLEC6, TNFAIP6, MDK, HAPLN1, FCGR3B, STC1, PGK1, FCAR, SERPIND1, NTF4, LRIG3, TMPRSS15, IL17A, TGFBR2, GFRA1, IL27RA, YWHAE, KLK7, VTN, SELL, SEMA5A, UBE2N, FCER2, TNFRSF8, CTSV, SERPINA7, PAK5, JUN, IL10, CFB, CRELD1, CRP, SERPINC1, PTPN6, THBS4, ROBO3, CAMK2D, DSC3, CD40LG, HGF, LCMT1, ULBP3, LGALS4, FGG, CA13, RPS7, PEX5, CTSF, APP, PRKACA, JAM2, CA7, LAYN, IL13RA1, JAML, MAPK1, NXPH1, ULBP2, CLEC11A, COL18A1, ITIH4, AFP, PLA2G5, PPY, VEGFD, LGALS2, FCGR2B, PSMD7, PLCG1, IL11, CD226, TNFRSF1B, SPTAN1, TNFSF13B, SMPDL3A, ABL1, IGFBP3, PGD, ENO1, VIP, PTN, BIRC3, AKT2, SEMA3A, NCAM1, CTSH, TNFRSF13C, PFDN5, HSPA1A, SH2D1A, PSME1, EPHA3, MEPE, BMP6, NLGN4X, AIMP1, ROBO2, MFGE8, IL5, PCSK7, BMP1, MAP2K3, TAGLN2, PRKCQ, MMP9, FGF12, CFC1, IL7, RPS27A, SNAP25, UBB, IFNA7, TBP, TFF3, SSRP1, ANXA6, ADCYAP1, B2M, CCL3, C1R, IGF1, FLT3, NBL1, SERPINE1, CXCL5, HIF1A, C9, SCGB2A1, CDKN1B, CFH, CAMK2A, GNLY, TNFRSF6B, NRG1, CD38, LTA4H, PPBP, HRG, PTPN1, ANXA2, UNC5C, ICAM2, CFP, MICB, IL17B, CXCL11, PKM, KIF23, DIABLO, LMAN2, YES1, CD300C, ANGPT2, CCN2, CST2, IL1R1, DSC2, GZMH, SNCA, YWHAZ, PLG, CCL18, MAPK11, SLAMF6, CA1, SCARB2, APCS, IL9, GDF5, S100A6, AK1, SYNCRIP, POMC, KIR3DL2, IL6ST, HHLA2, TNFRSF17, WFIKKN2, PPIB, RTN4R, LUM, MRC2, HDAC8, EPHA5, GAS1, SERPINA10, SLC25A18, NPPA, CCL5, MAP2K2, CD209, EGF, DDC, POR, TNFRSF12A, IL17RA, TNFRSF10D, MAPK3, RSPO2, TOP1, KYNU, PLA2G1B, TPT1, SERPINA3, FGF17, ALDOA, ENTPD5, IGFBP4, MAPK14, KLK8, FCN3, BCL6, CXCL9, SLPI, ACP1, TIMP2, ANGPT4, GRB2, TPM2, IL3, VSIR, TNNI3, SIRPA, LYVE1, DUSP3, IL20RA, CDH15, TPI1, CNTN2, INSR, GPC5, FCGR1A, FYN, GSTP1, LTF, DYRK3, IL16, TGFB3, KLK6, PDCD1LG2, MST1, ACP5, CADM3, CTSS, TYK2, CCN6, CST1, FGF6, LMNB1, GDF2, IL24, DYNLL1, GPC2, FETUB, HP, TIE1, CTSD, UFC1, EDA, CLEC7A, TNFRSF4, STK17B, CCL28, NID1, ZAP70, LSAMP, HAAO, LGALS3BP, KLKB1, PAK3, CKAP2, PLA2G2E, SPINT2, CX3CL1, TYMS, MBD4, NRXN1, CSF2, TNFSF18, CSNK2A1, CD83, KIRREL3, RETN, ARSB, BID, DDX19B, UCHL1, HNRNPA2B1, AGER, ARSA, MMEL1, IL12RB2, CD55, CLU, MPL, LTA, LEPR, BAD, GFAP, XPNPEP1, VCAM1, EIF4A3, CTSA, PDE4D, F2, USP25, IL22RA2, NR1D1, LBP, SPINT1, CNTN1, SERPING1, HMGN1, PLXNB2, CRIPTO, FASLG, APOA1, ESM1, IL1A, AMIGO2, CCL22, ERBB2, PDE11A, MMP14, CNTN5, SERPINA5, BMPR2, GOT1, PTH, HSD17B10, NPPB, TGFB1, CTSG, SST, CDC42BPB, ATP5PO, ADAMTS5, COL8A1, IL34, ENPP7, EFNA2, GP1BA, IFNL1, PRLR, ECM1, NANOG, ADAM12, HPGD, ICOSLG, ING1, RGMB, IFNA2, ADIPOQ, PTPN11, SECTM1, LRPAP1, HMOX2, CASP3, PIANP, YWHAQ, IL1B, PDIA3, CD200, SPOCK1, PGM1, BDNF, SIRT2, STIP1, SNX4, MYC, PEBP1, S100A4, NRXN3, CXCL6, MMP10, SFRP1, RPS3A, CDON, CCL1, FAM3B, HMGCR, JAM3, FAS, CD36, MPO, CAT, CLEC1B, SERPINA6, SERPINF1, PDK1, CNTF, ADM, ISLR2, AMN, RSPO4
